Gene lists read by software from the paper's tables and supplementary files (Rummagene). Names were converted to human gene symbols, whatever the organism studied; row order is not kept.

Genes (50): CD14, FTH1, MEF2C, HLA-DQA1, SERPINA1, CXCL8, C1QC, RNASE1, ALDH2, HLA-DPB1, CSF3R, CYBB, PLAUR, AIF1, C1QB, GSN, LST1, NPC2, G0S2, S100A9, HLA-DRA, SPI1, CST3, FCGR2A, BASP1, MS4A7, APOE, CD74, APOC1, CTSB, HLA-DQB1, C1QA, IL1B, MNDA, SPP1, COXFA4L3, GLUL, CPVL, S100A8, FTL, FN1, LYZ, MARCHF1, GRN, MS4A6A, BCL2A1, CTSH, MARCKS, CD83, SGK1
Column: 41586_2022_5496_MOESM5_ESM.xlsx-T_NK_cell_marker_top50-doublet_Monocyte

Genes (50): MUC1, MAL2, CTTN, VEGFA, S100A1, DSP, NUPR1, CD24, EPCAM, CCND1, BCAM, SLPI, WFDC2, KRT7, KRT8, S100A13, CLU, CST3, IFITM3, C3, SOX4, CLDN7, KRT19, COL1A1, RAB13, SOX17, CLDN3, TCEAL9, SNCG, SPINT2, KRT18, ELF3, SMIM22, ITGB8, CRABP2, TNFAIP2, CALD1, RBP1, MT1G, YBX3, MDK, S100A14, LCN2, TM4SF1, CKB, S100A16, IGF2BP2, C19orf33, SELENOP, IFI27
Column: 41586_2022_5496_MOESM5_ESM.xlsx-T_NK_cell_marker_top50-doublet_Ovarian_cancer_cell

Genes (44): NKTR, RNF213, MT-CYB, PBXIP1, PIK3IP1, RORA, SELL, NABP1, MT-ND5, PCSK7, IL7R, MT-CO3, SF1, MT-ATP6, MT-ND1, CD2, TSHZ2, MT-CO1, HLA-A, MT-ND4, SPOCK2, STK4, LTB, MT-CO2, IL6R, MT-ND2, VMP1, MT-ND6, PNISR, N4BP2L2, CCR7, CD28, AAK1, DDX17, CCR4, CD3D, HLA-E, PTPRC, SYNE2, IKZF1, MT-ND3, CD4, B2M, CD44
Column: 41586_2022_5496_MOESM5_ESM.xlsx-T_NK_cell_marker_top50-Mito_high

Genes (49): CD69, HNRNPA1, FBXO32, GPR183, JUNB, PABPC1, LDHB, LDLRAP1, NOSIP, PLK3, CXCR4, CD55, BTG2, TPT1, PLAC8, SARAF, RACK1, TSC22D3, BTG1, SCML1, TCF7, PASK, DNAJB1, NACA, EEF1A1, FOSB, DUSP1, EIF3H, AP3M2, PPP1R15A, CCR7, VSIR, CMTM8, SELL, NOP53, IL7R, FOS, EEF1B2, ZBTB16, TXNIP, EEF1D, ERAP2, PIK3IP1, EEF2, ZFP36L2, SC5D, KLF2, CCND3, FKBP5
Column: 41586_2022_5496_MOESM5_ESM.xlsx-T_NK_cell_marker_top50-OV_008_specific

Genes (42): CD1B, GLUL, TFDP2, ARPP21, ID1, APBA2, TAMALIN, JCHAIN, GALNT2, SSBP2, SCAI, MZB1, NREP, GNA15, MAP1A, PFKFB2, MARCKSL1, CD1E, DNTT, RUFY3, LRRC28, PTCRA, VIPR2, SOCS2, BCL11A, SMIM3, TP53INP1, ADA, STMN1, LEF1, SOX4, MME, CHI3L2, RCAN1, MAL, TSHR, YBX3, HES4, ARRDC2, CDK6, UHRF1, CLDN5
Column: 41586_2022_5496_MOESM5_ESM.xlsx-T_NK_cell_marker_top50-OV_008_specific_1

Genes (49): CST7, NKG7, TSHZ2, CCL5, ITM2A, CYSLTR1, CTSW, CCL4, ST8SIA1, MAF, CD40LG, RUNX3, PRF1, IGFBP4, CXCL13, CH25H, FKBP5, BTLA, CD4, CD200, GZMB, SESN3, CORO1B, LIMS1, PDCD1, FYB1, CTLA4, CD84, IL6R, RNF19A, ARID5B, ICA1, CD8A, GZMH, TNFSF8, KLRD1, TOX2, HCST, NR3C1, CPM, TP53INP1, SLC9A9, PTPN13, GZMA, SMCO4, METTL8, IL6ST, TNFRSF4, PDE7B
Column: 41586_2022_5496_MOESM5_ESM.xlsx-T_NK_cell_subcluster_marker_top-CD4_T_dysfunc_early

Genes (47): CD200, RPL3, CD3D, GAPDH, RNF19A, ITGA2, KLRD1, ICOS, NR3C1, RPS3, CD2, TNFRSF18, DUSP4, ETV7, IL6ST, ZBED2, PDCD1, SAMSN1, MAF, PTPN13, PDE7B, CCDC50, CD4, TYMP, RBPJ, TNFRSF4, IFNG, RPL23A, MYO7A, CORO1B, CD40LG, LIMS1, CTLA4, CTSW, RPL13, TOX2, SLAMF1, RPS12, RGS1, ADAM19, SRGN, NKG7, PRDM1, CXCL13, TSHZ2, ITM2A, SNX9
Column: 41586_2022_5496_MOESM5_ESM.xlsx-T_NK_cell_subcluster_marker_top-CD4_T_dysfunc_late_1

Genes (48): FKBP5, LIMS1, CH25H, RBPJ, RNF19A, TSHZ2, TNFRSF18, CYSLTR1, AHI1, GNG4, PDE7B, ST8SIA1, TOX2, THADA, SMCO4, CD4, SESN3, ELMO1, ZBED2, IL6ST, ICA1, METTL8, MS4A6A, CXCL13, BIRC3, NPDC1, CPM, CD200, AGFG1, RILPL2, CTLA4, CD40LG, CHN1, IGFBP4, ARMH1, BATF, NMB, TNFRSF25, MAF, PHACTR2, LHFPL6, TNFRSF4, ITM2A, BTLA, CCDC50, SNX9, IGFL2, NR3C1
Column: 41586_2022_5496_MOESM5_ESM.xlsx-T_NK_cell_subcluster_marker_top-CD4_T_dysfunc_late_2

Genes (50): TOB1, RPL21, EEF1B2, RPL32, ANXA1, RPL13, RPL30, TPT1, CD40LG, TNFAIP3, IL7R, RPL38, RPL34, JUN, LMNA, VIM, RPL9, TNFRSF25, RPL5, TIMP1, RPL3, RPL11, RPS16, GPR183, LTB, NFKBIA, CTSL, CD4, S100A4, RPLP1, RPS6, EEF1A1, NOSIP, AQP3, FOS, JUNB, RPS3A, RPS18, RPL37, S100A10, S100A11, RPSA, RPL39, RPS27A, RPS8, RPS12, KLF2, FXYD5, RPL36, RPLP0
Column: 41586_2022_5496_MOESM5_ESM.xlsx-T_NK_cell_subcluster_marker_top-CD4_T_effector_memory

Genes (50): EPSTI1, NT5C3A, IFIT2, PGAP1, IFI44L, XAF1, IRF7, LGALS3BP, MX1, RSAD2, PLSCR1, IFIT3, SP110, STAT1, SAMD9L, USP18, CCR7, PPM1K, TNFSF10, IFI44, OAS2, SAT1, CMPK2, RIGI, DDX60L, PNPT1, DDX60, HERC5, IFI35, MX2, CD40LG, IL7R, TRIM22, ISG15, PARP9, IFI6, HELZ2, OAS1, OAS3, EIF2AK2, IFIH1, GBP1, MT2A, ISG20, IFIT1, PARP14, SAMD9, LY6E, LTB, TMEM123
Column: 41586_2022_5496_MOESM5_ESM.xlsx-T_NK_cell_subcluster_marker_top-CD4_T_ISG

Genes (49): RPL19, RPS2, RPL23, RPS8, RPL30, RPL7, NOSIP, RPL39, RPS16, RPL3, RPS27A, RPS14, RPL13, RPL12, EEF1A1, SELL, RPL10A, RPL32, RPLP2, MAL, RPLP0, RPS12, LDHB, RPL29, RPL34, RPL9, RPS13, CD8B, RPL21, RPS23, RPS28, RPL37, CCR7, RPL11, RPL4, RPS5, TPT1, EEF1B2, RPS3A, RPSA, RPS18, RPL5, TCF7, S100B, LEF1, RPL18A, RPS4X, RPL22, RPS6
Column: 41586_2022_5496_MOESM5_ESM.xlsx-T_NK_cell_subcluster_marker_top-CD4_T_naive_centr_mem_1

Genes (49): RPL11, EEF1B2, RPS18, RPL7, RPS23, RPS2, RPS4X, RPS27A, TCF7, RPL22, RPL13, RPLP2, CCR7, RPL19, RPL39, RPS8, EEF1A1, RPL23, RPL30, RPL37, RPL21, RPS3A, RPS16, RPL35A, RPS27, RPS28, KLF2, RPL34, RPS29, RPS5, RPL5, IL7R, MAL, RPL36, TPT1, RPL3, RPL12, LEF1, RPS6, RPS13, RPL9, PABPC1, TSHZ2, RPL32, RPL38, RPS20, SELL, RPS12, RPLP0
Column: 41586_2022_5496_MOESM5_ESM.xlsx-T_NK_cell_subcluster_marker_top-CD4_T_naive_centr_mem_2

Genes (45): ZC2HC1A, TNFRSF4, NCF4, CCR4, PBXIP1, FTH1, HPGD, BIRC3, TBC1D4, CD4, CD27, PHACTR2, IKZF2, ARID5B, STAM, NABP1, F5, TIGIT, PMAIP1, SAT1, LTB, PHTF2, IKZF4, CTLA4, BTG3, DUSP16, SELL, GADD45A, RTKN2, CORO1B, MT-CO2, FOXP3, SPOCK2, NCOR2, ICOS, UGP2, ICA1, BATF, CCNG2, FANK1, IL32, IL2RA, FCMR, RGS1, S100A4
Column: 41586_2022_5496_MOESM5_ESM.xlsx-T_NK_cell_subcluster_marker_top-CD4_T_reg_1

Genes (46): UGP2, ARID5B, IL1R2, F5, S100A4, GADD45A, TBC1D4, TNFRSF1B, PHACTR2, BIRC3, MAGEH1, ICOS, TYMP, SAT1, LTB, CTSC, IL2RA, RTKN2, CD27, CD4, TNFRSF18, SPOCK2, MAF, IL1R1, CTLA4, STAM, IL32, PHTF2, DNPH1, SLAMF1, ENTPD1, CARD16, IKZF2, PHLDA1, SOX4, LAIR2, TNFRSF9, BATF, LAYN, CORO1B, TIGIT, GLRX, PMAIP1, FOXP3, TNFRSF4, DUSP4
Column: 41586_2022_5496_MOESM5_ESM.xlsx-T_NK_cell_subcluster_marker_top-CD4_T_reg_2

Genes (48): IL1R1, CD27, PKM, SH2D2A, CTLA4, TFRC, LTA, SERPINB9, ZBTB32, TYMP, TNFRSF1B, LAYN, PTP4A3, DUSP4, PIM3, IKZF2, LTB, ARID5B, CCND2, BIRC3, PMAIP1, SDC4, ENTPD1, GADD45A, SOX4, IL1R2, BATF, IL2RA, TBC1D4, DNPH1, GBP2, FOXP3, TIGIT, ID3, SOD1, GCNT1, REL, SYNGR2, ICOS, CD4, SAT1, F5, NAMPT, TNFRSF9, ENO1, TNFRSF18, TNFRSF4, CCL20
Column: 41586_2022_5496_MOESM5_ESM.xlsx-T_NK_cell_subcluster_marker_top-CD4_T_reg_3

Genes (47): CTLA4, CD27, IFI44L, SAT1, NT5C3A, TNFRSF1B, F5, TNFRSF18, TYMP, SELL, IL2RA, IL1R1, FOXP3, SPOCK2, LTB, ISG15, EPSTI1, RNF213, CMPK2, IFI6, ARID5B, OAS3, IFI44, CD4, MX2, UGP2, ETV7, PBXIP1, IKZF2, OAS1, TNFRSF4, TIGIT, TBC1D4, PMAIP1, LAYN, MX1, ICOS, SAMD9L, HERC5, STAT1, SPATS2L, IFIT1, RSAD2, SAMD9, RTKN2, IFIT3, USP18
Column: 41586_2022_5496_MOESM5_ESM.xlsx-T_NK_cell_subcluster_marker_top-CD4_T_reg_ISG

Genes (48): AQP3, HLA-DRB1, PLCB1, IL7R, SLC4A10, RPL3, RPS13, TLE1, SPOCK2, DPP4, FKBP11, FYB1, TNFSF13B, GZMB, ERN1, EEF1A1, LTB, RORA, HLA-DRA, COTL1, RPLP1, S100A6, TPT1, CEBPD, SATB1, IL4I1, HLA-DPB1, KLRB1, ITGB1, HLA-DPA1, IFNGR1, ZBTB16, CD74, CCR6, NCR3, JAML, RPS12, RPL34, MYBL1, PDCD4, TIGIT, RPL13, RPLP0, KLRG1, S100A4, RPL32, TMSB10, B3GALT2
Column: 41586_2022_5496_MOESM5_ESM.xlsx-T_NK_cell_subcluster_marker_top-CD4_Th17_1

Genes (49): S100A6, RPLP0, AQP3, CEBPD, KIF5C, TLE1, IL7R, RUNX2, NCR3, ZBTB16, B3GALT2, CCL20, PLCB1, LTB, RPS12, TNFSF13B, CCR6, KLRB1, S100A4, CD40LG, LST1, TMEM273, JAML, RPL34, MYBL1, TIGIT, CA2, RORC, HLA-DPA1, FKBP11, IL23R, IL4I1, DPP4, KLRD1, ERN1, SLC4A10, TPT1, HLA-DRB1, EEF1A1, TMIGD2, TNFRSF25, IFNGR1, HLA-DPB1, CTSH, SPOCK2, RPLP1, RORA, KLRG1, LTK
Column: 41586_2022_5496_MOESM5_ESM.xlsx-T_NK_cell_subcluster_marker_top-CD4_Th17_2

Genes (47): LPAR1, PRAM1, SPINK2, CD300LF, CRACDL, NECTIN2, LST1, LINGO4, LTC4S, LIF, NRP1, TLE1, STAC, DACH1, COL4A4, FES, HOXA7, TGM2, TOX2, TNFSF13B, GSN, TNFSF11, BCAS1, PCDH9, IL23R, HOXA5, SLCO2A1, AFF3, IL1R1, RASSF8, PTGER3, PDZK1, CA2, RORC, PLAT, IRAK3, SCN1B, KIT, DLL1, ENPP1, CD33, EMID1, ZG16B, IL4I1, SCARF1, CSF2, B3GALT5
Column: 41586_2022_5496_MOESM5_ESM.xlsx-T_NK_cell_subcluster_marker_top-CD4_Th17_3

Genes (48): THEMIS, HLA-DPA1, GZMA, HLA-DRB1, CD8A, ZNF683, FABP5, HLA-DPB1, S100A6, SIT1, ITGA1, PTMS, ITM2C, CD3D, LGALS1, SLF1, COTL1, SH3BGRL3, APOBEC3G, HLA-DRB5, C12orf75, CRTAM, GZMM, CD8B, TMSB4X, CD52, GRAP2, LGALS3, CCL4L2, CCL5, APOBEC3C, CD2, CD74, HLA-DQB1, GZMH, HLA-DMA, ANXA5, HLA-DRA, LAG3, CCR5, GZMK, CCL4, CST7, JAML, CXCR6, CD3G, HLA-DQA1, IFNG
Column: 41586_2022_5496_MOESM5_ESM.xlsx-T_NK_cell_subcluster_marker_top-CD8_T_cytotoxic

Genes (47): SNAP47, CD63, CXCR6, TNIP3, HLA-DRB1, PTMS, CRTAM, PHLDA1, LAG3, DUSP4, NKG7, LYST, CLEC2D, GZMH, VCAM1, CCL3, CD3D, ID2, GZMB, HLA-DRA, HAVCR2, CCND2, HLA-DPB1, IFNG, FABP5, ITM2A, HLA-DQA1, HLA-DMA, CTLA4, CD8B, ENTPD1, CCL5, CD8A, CD27, TNFRSF9, HLA-DPA1, ITGAE, JAML, RGS1, CXCL13, TNFSF4, CCL4L2, PDCD1, RBPJ, AKAP5, APOBEC3C, TIGIT
Column: 41586_2022_5496_MOESM5_ESM.xlsx-T_NK_cell_subcluster_marker_top-CD8_T_dysfunc_early

Genes (49): EIF2AK2, RNF213, IFI35, MT2A, USP18, XAF1, RSAD2, GBP1, PLSCR1, BST2, SAMD9L, CXCR6, IFIT3, CMPK2, CD8A, TYMP, CD38, MX1, NT5C3A, CD8B, PTMS, IFI6, HLA-DPA1, EPSTI1, EEF1A1, CCL5, GZMB, STAT1, IRF7, GZMH, HLA-DRB1, ISG20, IFI44, OASL, OAS3, IFIT1, CXCL13, HERC5, ISG15, IFI44L, VCAM1, RBPJ, SAMD9, HELZ2, LAG3, LY6E, RPL13, OAS1, HAVCR2
Column: 41586_2022_5496_MOESM5_ESM.xlsx-T_NK_cell_subcluster_marker_top-CD8_T_dysfunc_ISG

Genes (47): AKAP5, KRT86, SNX9, GAPDH, CD8A, ENTPD1, TIGIT, SRGAP3, ID2, CCND2, CXCL13, JAML, FAM3C, HAVCR2, MYO1E, NBL1, SPRY1, TNFRSF1B, IFNG, PHLDA1, CCL3, DGKH, ADAMTS6, TNS3, GOLIM4, BCL2L11, ZEB2, RAB27A, CTLA4, RBPJ, FABP5, GZMB, TNFRSF9, CD63, NDFIP2, TNIP3, ZBED2, RGS2, PTMS, RGS1, SNAP47, LAG3, ITGAE, LAYN, DUSP4, CLNK, MYO7A
Column: 41586_2022_5496_MOESM5_ESM.xlsx-T_NK_cell_subcluster_marker_top-CD8_T_dysfunc_late

Genes (48): NDFIP2, CCL4L2, USP18, EOMES, TPI1, NCR3, PPP2R5C, PDCD4, ALOX5AP, PLSCR1, ICOS, EIF2AK2, CCL4, ADGRG1, OAS3, LYAR, STAT1, PKM, CXCR4, KLRG1, CCL5, STING1, GZMK, YBX3, COX5A, CD226, CST7, TNFRSF25, CSF1, DTHD1, ANKRD28, TC2N, ITM2C, CMC1, CD247, IL6ST, CD8B, CRTAM, IFI35, GZMA, CD8A, SH2D1A, ACP5, ID2, TMEM123, DUSP2, GZMM, PPP1R14B
Column: 41586_2022_5496_MOESM5_ESM.xlsx-T_NK_cell_subcluster_marker_top-CD8_T_effector_memory

Genes (50): PARP14, DDX60, SP110, TRIM22, BST2, RSAD2, OAS1, PLAAT4, IFIT3, PPM1K, GZMK, CD8A, IRF7, HELZ2, HERC5, IFI16, SAMD9L, OAS2, IFIT2, MX1, RIGI, OAS3, SHFL, RNF213, LY6E, OASL, USP18, SAMD9, IFIT1, CMPK2, LAG3, PLSCR1, SP100, STAT1, IFI44, IFI6, XAF1, IFI44L, MX2, GBP1, DDX60L, EPSTI1, CCL4, ISG20, IFI35, MT2A, CD8B, ISG15, PARP9, EIF2AK2
Column: 41586_2022_5496_MOESM5_ESM.xlsx-T_NK_cell_subcluster_marker_top-CD8_T_ISG_early

Genes (50): PARP14, GBP1, IFIT3, PPM1K, MX2, TRIM22, CD38, EIF2AK2, HELZ2, SP110, IFI44L, IFI35, ISG20, EPSTI1, SAMD9L, PNPT1, SAMD9, HERC5, MT2A, STAT2, GBP4, MX1, CMPK2, IFIH1, SAT1, DDX60, OASL, XRN1, IFI44, DDX60L, USP18, IFIT2, LAG3, LAP3, IRF7, IFI16, IFIT1, ISG15, RSAD2, STAT1, NUB1, NT5C3A, OAS1, PLSCR1, RNF213, XAF1, RIGI, IFI6, OAS3, TNFSF10
Column: 41586_2022_5496_MOESM5_ESM.xlsx-T_NK_cell_subcluster_marker_top-CD8_T_ISG_late

Genes (48): CD4, TOB1, TSC22D3, NCF1, JUN, ANXA1, TNFRSF4, GZMK, GPR183, S100A4, FOS, LYAR, VIM, CD38, S100A6, TNFAIP3, MYBL1, CD69, ZFP36L2, JUNB, CTLA4, CD55, PTGER4, S100A10, ZFP36, MT-CYB, RGCC, CCL3, CXCR4, LMNA, MT-ND2, MYADM, TYROBP, KLF2, IL7R, MT-ND1, FCER1G, AHNAK, YBX3, HAVCR2, PPP1R14B, KLF6, DUSP1, DNAJB1, FOSB, CD8B, CD8A, TNFRSF18
Column: 41586_2022_5496_MOESM5_ESM.xlsx-T_NK_cell_subcluster_marker_top-CD8_T_naive_centr_mem

Genes (50): ENO1, IL2RA, HELLS, H2AZ1, GAPDH, STMN1, TOP2A, PKM, UBE2C, FOXP3, HMGB2, TMPO, TNFRSF4, PCLAF, KNL1, SMC4, CKS1B, DUT, H1-5, CKS2, CTLA4, TYMS, SMC2, TNFRSF18, BIRC5, ATAD2, ICOS, RANBP1, TNFRSF1B, TK1, CLSPN, NUSAP1, EZH2, JPT1, PMAIP1, MKI67, RRM2, CEP55, ANP32B, BATF, TPX2, CENPE, TUBA1B, TUBB, HMGN2, ASPM, PHF19, PTTG1, PCNA, CENPF
Column: 41586_2022_5496_MOESM5_ESM.xlsx-T_NK_cell_subcluster_marker_top-Cycling_CD4_T

Genes (50): TPX2, CLSPN, MKI67, H1-4, HMGB1, DUT, H1-5, ESCO2, CDKN3, TUBB, H2AZ2, TYMS, KIF11, RRM2, TUBB4B, HMGN2, ATAD2, STMN1, SMC4, CENPF, H2AC20, GTSE1, CENPM, CKS1B, BIRC5, FAM111B, ASPM, HMGB2, TMPO, EZH2, UBE2S, H2AZ1, H2AX, CENPE, DLGAP5, CDK1, SMC2, DEK, H4C3, H1-2, UBE2C, KNL1, PCLAF, TUBA1B, SPC25, NUSAP1, TOP2A, H1-3, PCNA, ZWINT
Column: 41586_2022_5496_MOESM5_ESM.xlsx-T_NK_cell_subcluster_marker_top-Cycling_CD8_T_1

Genes (49): TYMS, PDCD1, NASP, NUDT1, HELLS, TPI1, MYL6, PTMS, RANBP1, GINS2, CD74, SNRPB, MCM4, CDT1, GAPDH, RBPJ, PCNA, TUBA1B, ACTG1, MKI67, MCM6, HLA-DQA1, HAVCR2, CHEK1, SMC2, CXCL13, FABP5, SLBP, DNMT1, IFNG, HLA-DRA, LAG3, DEK, PTTG1, MCM5, DNAJC9, PFN1, HLA-DRB1, SNRPD1, CLSPN, MCM7, HLA-DPA1, ANXA5, CDCA7, STMN1, MCM3, COTL1, SH3BGRL3, ACTB
Column: 41586_2022_5496_MOESM5_ESM.xlsx-T_NK_cell_subcluster_marker_top-Cycling_CD8_T_2

Genes (50): HELLS, BRCA1, CENPM, FAM111B, SLBP, HNRNPAB, MCM5, CHEK1, TPI1, TUBA1B, MCM4, GAPDH, CLSPN, HMGB2, E2F1, SIVA1, MCM6, RANBP1, NUDT1, HMGN2, MCM3, PCLAF, H2AZ1, CENPX, SNRPB, ATAD5, DUT, DNMT1, FEN1, TK1, MKI67, TUBB, CXCL13, DEK, CDT1, ATAD2, MCM7, STMN1, PCNA, DHFR, TMEM106C, RPA3, DNAJC9, SMC2, CENPU, GINS2, FABP5, TYMS, ZWINT, NASP
Column: 41586_2022_5496_MOESM5_ESM.xlsx-T_NK_cell_subcluster_marker_top-Cycling_CD8_T_3

Genes (50): ZWINT, BRCA1, SGO1, AURKB, TUBA1B, FAM111B, MXD3, CENPU, UBE2T, STMN1, NUF2, CLSPN, RRM2, NUSAP1, TUBB, SMC2, UBE2C, KIF23, HELLS, NCAPG, GTSE1, CDT1, TPX2, KIF15, CDK1, KNL1, CENPF, ASPM, H1-5, FEN1, CENPW, TOP2A, PCNA, CDKN3, DLGAP5, PCLAF, RAD51AP1, KIF11, MKI67, KIFC1, ORC6, BIRC5, CDCA8, FANCI, HMMR, ATAD2, CENPE, NCAPG2, TYMS, CHEK1
Column: 41586_2022_5496_MOESM5_ESM.xlsx-T_NK_cell_subcluster_marker_top-Cycling_CD8_T_4

Genes (50): PTPN12, MCM7, ADAMTS1, PCLAF, IGFBP7, EFHD2, STMN1, GZMB, CCDC28B, MCM2, PLAC8, CTBP2, LYN, CHEK1, CDC45, MLC1, TYMS, CX3CR1, CD300A, ADGRG1, CENPU, FEN1, AKR1C3, PLEK, FGR, CHST2, FCER1G, RAMP1, E2F1, KLRF1, TYROBP, PCNA, TTC38, MCM5, GMNN, CDT1, GNLY, CLSPN, HES6, KIR2DL3, GINS2, ASCL2, FGFBP2, SPON2, S1PR5, PRF1, FCGR3A, MCM4, MYOM2, ORC6
Column: 41586_2022_5496_MOESM5_ESM.xlsx-T_NK_cell_subcluster_marker_top-Cycling_NK_1

Genes (49): STIL, RPS2, CIT, RPL28, CENPF, ARHGAP11B, RPS27, RPS3, KIFC1, HMMR, KIF4A, RPS14, RPL30, RPS15A, MKI67, RPL19, RPL10, KIF11, CKAP2L, ANLN, BRCA2, TOP2A, ASPM, KIF15, POLQ, RPL13, RPL41, NCAPG2, EEF1A1, NUSAP1, RPS12, HJURP, NUF2, SGO2, TPX2, C21orf58, GTSE1, BUB1B, TPT1, RPLP1, KIF23, DLGAP5, ECT2, CENPE, RPS18, NCAPG, KNL1, KIF14, KIF20B
Column: 41586_2022_5496_MOESM5_ESM.xlsx-T_NK_cell_subcluster_marker_top-Cycling_NK_2

Genes (50): CKS2, CENPF, CCNB1, HMGN2, CKS1B, TUBA1C, CDKN3, HMGB2, TPX2, STMN1, ASPM, H2AZ1, CDC20, CEP55, SMC4, H2AX, SMC2, CDCA8, AURKA, GTSE1, MKI67, KIF20B, UBE2S, HMMR, HMGB3, NUSAP1, MAD2L1, LGALS1, CCNB2, TUBA1B, ARL6IP1, PLK1, CDK1, TOP2A, CENPA, DLGAP5, UBE2C, H2AZ2, KPNA2, TUBB, KIF11, BIRC5, KNL1, CENPE, SGO2, TUBB4B, JPT1, NUF2, KIF14, PTTG1
Column: 41586_2022_5496_MOESM5_ESM.xlsx-T_NK_cell_subcluster_marker_top-Cycling_NK_3

Genes (49): RPL27A, SEC61G, ARPC1B, SEM1, SNRPD2, TRIR, NDUFB7, PSMD8, SUMO1, NOP10, UQCRQ, EIF1, EEF1D, GTF3A, ATP5PD, UQCRH, COXFA4, EIF3G, TRMT112, SF3B5, UQCR10, EIF3H, ATP5F1B, NDUFB4, PTPRC, UQCR11, NDUFS6, OAZ1, SAP18, UBE2L3, ARLN, BLOC1S1, GUK1, NDUFV2, NSA2, RPL31, SLC25A3, ATP5F1C, RPL38, UXT, ERH, OSTF1, SF3B6, SEC61B, FTH1, HNRNPF, COX5B, SNU13, PLAAT4
Column: 41586_2022_5496_MOESM5_ESM.xlsx-T_NK_cell_subcluster_marker_top-dissociated_3

Genes (49): HOPX, KDM6B, NKG7, CD3D, CCL4, MAP3K8, NFKBID, FCGR3A, GNLY, PPP1R15A, GADD45B, GSAP, SPON2, NR4A3, KLRD1, GZMB, S1PR5, NR4A2, PLEK, KLRF1, CLIC3, TYROBP, IGFBP7, TAMALIN, AREG, CX3CR1, FOS, IRF8, PRF1, IER2, CCL3, PLAC8, FCER1G, DUSP2, AKR1C3, RAP1GAP2, EGR1, CD160, CCL4L2, NR4A1, IER3, BTG2, FGFBP2, EGR2, NFKBIA, MAFF, CCL3L1, ZBTB16, CD69
Column: 41586_2022_5496_MOESM5_ESM.xlsx-T_NK_cell_subcluster_marker_top-dissociated_4

Genes (40): UBE2D1, KIF13B, LTB, CD247, JCHAIN, GZMK, MZB1, ARAP2, HLA-DPB1, SNTB1, HNRNPA1, GZMA, PSMB1, CXCR6, CCL5, ZRANB2, GNLY, ZNF66, TNFRSF18, CD8B, TBCD, CD3E, APOC1, RPS13, PABPC1, C1QB, IKZF3, DERL3, CD8A, CD74, RGS1, WNK1, CD3G, LARP7, CRTAM, TPT1, CCL4, DUSP23, HLA-DPA1, ITM2C
Column: 41586_2022_5496_MOESM5_ESM.xlsx-T_NK_cell_subcluster_marker_top-doublet_Plasma_cell_1

Genes (44): MAF, HCST, MATK, S100A6, NCR3, DGKD, IKZF2, ZFP36L2, IFITM2, FCRL6, CD63, GLUL, CTSW, ITGAX, KLRC4, GUK1, CAPG, CAPN12, KIR3DL2, KLRD1, CRTAM, ZNF683, KLRC2, XCL2, PRDM1, NUCB2, LYAR, SCML4, KLRB1, PRMT9, CD52, IFITM3, GNLY, HOPX, CTLA4, CD7, CD9, PTGDR, CTSA, GPR183, CD4, XCL1, IL32, CCL5
Column: 41586_2022_5496_MOESM5_ESM.xlsx-T_NK_cell_subcluster_marker_top-gd_T_cell

Genes (47): S100A4, KLRG1, PLEKHG3, PATL2, SPON2, S1PR5, FCRL6, PRSS23, MYBL1, PRF1, HOPX, CST7, ZEB2, CX3CR1, PLEK, LITAF, RGS1, FGFBP2, ARL4C, ADGRG1, VCL, CES1, KLF2, NKG7, KLRD1, TGFBR3, KLF3, TTC16, ASCL2, GZMH, PLAC8, LILRB1, CTSW, EFHD2, COTL1, CD27, LTB, COL6A2, FCGR3A, C12orf75, GZMB, C1orf21, FLNA, FGR, TTC38, ADRB2, GNLY
Column: 41586_2022_5496_MOESM5_ESM.xlsx-T_NK_cell_subcluster_marker_top-NK_cytotoxic_GZMH

Genes (50): CCL4, TXK, ZEB2, TTC38, AKR1C3, AREG, IGFBP7, SPON2, PRF1, MYOM2, SH2D1B, NKG7, XBP1, PRSS23, PTGDS, CD247, CD300A, C1orf21, GNLY, ADGRG1, MYBL1, PLAC8, KLRD1, PLEK, HOPX, GZMB, CST7, EFHD2, KLF2, ABHD17A, PTPN12, ARL4C, C1orf162, CTSW, KLRF1, CX3CR1, CLIC3, KLRB1, S1PR5, ITGB2, LAIR2, FCGR3A, CCL3, PTGDR, GZMH, CHST2, FGFBP2, FCER1G, TYROBP, CD160
Column: 41586_2022_5496_MOESM5_ESM.xlsx-T_NK_cell_subcluster_marker_top-NK_cytotoxic_SPON2_1

Genes (49): SH2D1B, C1orf21, CD247, GK5, XBP1, APMAP, PRF1, MATK, CCL3, PLAC8, TTC38, PRSS23, PLEK, FCGR3A, CX3CR1, KLRB1, TYROBP, KLRF1, SPON2, AREG, SAMD3, CCL4, EFHD2, KLRD1, TXK, FGFBP2, GZMH, CEP78, GNLY, PTPN12, PTGDR, ABHD17A, CEBPD, CTSW, FCER1G, GZMB, CST7, IGFBP7, NKG7, MYBL1, S1PR5, CMC1, HOPX, ADGRG1, AKR1C3, MBP, ZEB2, PTGDS, CLIC3
Column: 41586_2022_5496_MOESM5_ESM.xlsx-T_NK_cell_subcluster_marker_top-NK_cytotoxic_SPON2_2

Genes (49): ZFP36, IER3, MAFF, EGR2, FOSB, BTG2, CD160, TYROBP, XCL2, IRF8, FOS, GADD45B, SPRY2, DUSP2, AREG, SH2D1B, IER2, MAP3K8, FCER1G, NR4A3, CD69, NFKBID, REL, MATK, CCL3L1, LAT2, KRT81, KLRF1, CCL4, CCL3, ZBTB16, NKG7, NR4A2, XCL1, CEBPD, CD83, TAMALIN, KLRD1, NR4A1, CD3D, EGR1, CCL4L2, KLRC1, NFKBIA, CD3G, TXK, KDM6B, EGR3, IGFBP2
Column: 41586_2022_5496_MOESM5_ESM.xlsx-T_NK_cell_subcluster_marker_top-NK_reg_CCL3

Genes (47): ZFHX3, CMC1, CAPN12, IL2RB, ID2, KLRC1, CEBPD, MCTP2, XCL2, CD300A, ITGAX, TYROBP, IFITM2, HOPX, SELL, SPTSSB, KLRD1, KLRB1, XCL1, KRT81, SRGAP3, CD7, GSTP1, IL18, NKG7, MATK, KLRF1, CXXC5, ZNF683, GZMB, MAFF, AREG, IGFBP2, PLAC8, IFITM3, CAPG, PTGDR, GNLY, TXK, NCAM1, CTSW, KLRC2, FCER1G, SH2D1B, CD63, KIR2DL4, TNFRSF18
Column: 41586_2022_5496_MOESM5_ESM.xlsx-T_NK_cell_subcluster_marker_top-NK_reg_CD56

Genes (48): PKM, NME1, PARK7, C1QBP, CD160, TNFRSF18, NOLC1, RBPJ, RELB, GEM, HSP90AB1, BZW2, HSPA5, RGCC, EIF5A, IFNG, XCL1, TNFRSF9, TSPAN17, DCTPP1, MRTO4, METTL1, GZMB, FABP5, CRTAM, NDFIP2, KDM6B, ZNF593, NOP16, PIM3, GFOD1, EGR2, CD82, ENO1, TPI1, MRPL12, SRM, XCL2, CCT2, ZBED2, NPW, GOLIM4, RANBP1, PAICS, CD72, NPM3, RGS16, GAPDH
Column: 41586_2022_5496_MOESM5_ESM.xlsx-T_NK_cell_subcluster_marker_top-NK_reg_CRTAM

Genes (48): CD63, MCTP2, SH2D1B, HOPX, NCAM1, KRT86, KLRB1, TXK, IL2RB, ITGA1, TNFRSF18, KLRF1, CCL5, CEBPD, APOBEC3G, STARD3NL, PRF1, TMIGD2, CLIC3, CAPN12, IGFBP2, LAT2, SRGAP3, CCL3, KLRD1, TYROBP, XCL1, MAPK1, CMC1, ZNF683, FCER1G, CTSW, PTGDR, NKG7, XCL2, CD7, AREG, SAMD3, KRT81, KLRC1, METRNL, CD247, GSTP1, GNLY, KLRC2, MATK, CD9, CXXC5
Column: 41586_2022_5496_MOESM5_ESM.xlsx-T_NK_cell_subcluster_marker_top-NK_reg_IGFBP2

Genes (49): WARS1, IRF7, EIF2AK2, EPSTI1, ISG15, GNLY, CCL3, XCL2, IFI44L, SAMD9, TNFSF10, CD7, KLRD1, HERC5, NT5C3A, MX2, AREG, BST2, CEBPD, IFIT2, IFIT1, XCL1, TYROBP, CLIC3, IFITM3, OAS1, OASL, IFI6, FCER1G, PRF1, MX1, CD38, NKG7, IFIT3, ISG20, RSAD2, XAF1, LY6E, KLRC1, IL2RB, OAS3, IFI35, SAMD9L, PLSCR1, IFI44, ERICH3, KRT81, GZMB, USP18
Column: 41586_2022_5496_MOESM5_ESM.xlsx-T_NK_cell_subcluster_marker_top-NK_reg_ISG

Genes (48): IL2RB, PRF1, AREG, TNFRSF18, MCM4, KLRC1, CD7, GSTP1, HOPX, NCAM1, MATK, MCTP2, SRGAP3, XCL2, ZBTB16, SLC16A3, KRT81, CXXC5, NASP, KLRC2, FCER1G, CD9, CLIC3, IGFBP2, KLRD1, KRT86, STARD3NL, TYMS, NKG7, GNLY, STMN1, HELLS, MCM5, RGS16, KIR2DL4, SH2D1B, LAT2, ITGA1, GZMB, ADGRG3, MCM6, TYROBP, ZNF683, XCL1, CTSW, TXK, CD63, TMIGD2
Column: 41586_2022_5496_MOESM5_ESM.xlsx-T_NK_cell_subcluster_marker_top-NK_reg_KRT81_KRT86_1

Genes (47): CD247, SRGAP3, CSF1, CLNK, GNLY, CAPG, TXK, KRT81, CXXC5, AREG, CCL5, GSTP1, SPRY1, RGS16, KLRB1, CD7, AFAP1L2, SLC16A3, CTSA, KLRC2, KIR2DL4, CTSW, NDFIP2, B3GNT7, MATK, TYROBP, TMIGD2, CD9, XCL2, CKLF, KLRC1, ADGRG3, IL2RB, ITGA1, CTSD, XCL1, NCR3, LAT2, KRT86, CD63, PRMT9, ZNF683, BCL2L11, LDLRAD4, FCER1G, TNFRSF18, HOPX
Column: 41586_2022_5496_MOESM5_ESM.xlsx-T_NK_cell_subcluster_marker_top-NK_reg_KRT81_KRT86_2

Genes (46): HERC5, DDX60L, ISG15, USP18, CD7, IFI44, IFIT1, MX2, XCL2, KLRC2, RSAD2, OAS3, OAS2, SPINT2, OASL, LAMP3, CMPK2, LGALS3BP, RIGI, IFI6, IFI44L, IFIT3, SPIRE1, EPSTI1, OAS1, TNFSF10, PADI4, WARS1, GMPR, EIF2AK2, IFITM3, IFIT2, XCL1, ISG20, SAMD9L, IFI35, IRF7, NT5C3A, MX1, ITGAX, BST2, PLSCR1, ITGAD, ZNF683, HES4, IFITM2
Column: 41586_2022_5496_MOESM5_ESM.xlsx-T_NK_cell_subcluster_marker_top-OV_009_specific

Genes (48): VCAN, FLNA, S100A9, AREG, S100A8, LST1, CEBPB, CD36, NCF2, MNDA, SH3BGRL3, S100A4, RIPOR2, CSF3R, CD55, SERPINA1, NAMPT, IRAK3, S100A6, LYST, TIMP1, THBS1, SLC25A37, LILRB2, RGS2, CYP1B1, LCP1, FCN1, S100A12, RETN, FGR, LILRA5, LTA4H, MXD1, STXBP2, H3-3A, CSTA, CFP, CCR2, FPR1, MCEMP1, CD300E, TUBA1A, COTL1, CD52, EREG, LYZ, APOBEC3A
Column: 41586_2022_5496_MOESM5_ESM.xlsx-Myeloid_marker_top50-M1_S100A8

Genes (50): OASL, RSAD2, HERC5, SAMD9, PARP14, SAMD9L, NT5C3A, IFIT2, CCL2, IFIH1, OAS2, IL4I1, LY6E, IL1RN, IFI35, IFITM3, IFI6, STAT1, VAMP5, RIGI, COXFA4L3, APOBEC3A, OAS1, LAP3, CCL8, USP18, GBP5, CCL7, TNFSF13B, CXCL9, MX2, TAP1, IFI44L, CMPK2, IFIT3, DYNLT1, EPSTI1, GBP4, ISG15, WARS1, CXCL11, ISG20, OAS3, TNFSF10, IFIT1, XAF1, CXCL10, RNF213, GBP1, MX1
Column: 41586_2022_5496_MOESM5_ESM.xlsx-Myeloid_marker_top50-M2_CXCL10

Genes (50): MSR1, MS4A4A, MS4A7, GAL3ST4, STAB1, FCGBP, F13A1, IFI27, C1QB, SLC1A3, CTSD, AP1B1, NRP1, C3, HTRA1, RNASE1, LGMN, GYPC, DAB2, A2M, PLAU, CCL4, CCL4L2, FCGR2A, EGR1, PLD3, MAF, CPM, SELENOP, PLTP, TREM2, EGR2, C1QA, ITM2B, CD81, MRC1, IGF1, GPR34, SGK1, APOE, C1QC, CCL3L1, JUN, APOC1, CCL3, PDK4, FOLR2, SLCO2B1, SLC40A1, AKR1B1
Column: 41586_2022_5496_MOESM5_ESM.xlsx-Myeloid_marker_top50-M2_SELENOP

Genes (50): MT1G, MT1H, VIM, GPNMB, NDRG1, BNIP3L, FAM162A, EMP3, HAMP, PLTP, BNIP3, SLC2A5, CYP27A1, MT1E, ADM, NUPR1, CXCL2, LDHA, TIMP1, CXCL3, GLUL, APLP2, FTL, SLC2A3, CFD, PLIN2, SLC2A1, MT2A, CSTB, FN1, HK2, MT1X, G0S2, TNFRSF1B, CTSL, ERO1A, SOD2, FTH1, FBP1, MT1M, CCL20, ANGPTL4, CTSB, EREG, GAPDH, VCAN, MARCO, CXCL8, P4HA1, LYVE1
Column: 41586_2022_5496_MOESM5_ESM.xlsx-Myeloid_marker_top50-M2_MARCO

Genes (50): MS4A7, DCN, TMEM176B, THY1, A2M, POSTN, APOE, F13A1, GPR34, COL1A2, HLA-DRA, CTSC, C1QB, COL6A3, NBL1, MS4A4A, SLCO2B1, DAB2, SELENOP, BGN, ITM2B, LUM, RARRES2, C1QA, CALD1, NNMT, MYL9, CD74, CD81, HLA-DRB1, C1QC, MS4A6A, IGFBP2, SPARC, CTHRC1, CCDC80, MRC1, CXCL12, COL3A1, ACTA2, HLA-DPB1, SLC40A1, FOLR2, HLA-DPA1, TAGLN, COL6A1, COL6A2, COL1A1, TPM2, IGF1
Column: 41586_2022_5496_MOESM5_ESM.xlsx-Myeloid_marker_top50-M2_COL1A1

Genes (49): EMP1, COL27A1, ACP5, LTBP2, PPFIBP1, ANPEP, ANXA2, COL6A1, DPP4, MYO1D, LAT, DNM1, CTTN, RUFY4, ANKH, HCFC1R1, RAI14, FNBP1L, MMP9, AK5, CD99, PPIC, MATK, VIM, HTRA3, CD109, SPARC, F5, AKAP6, MYO1B, SIGLEC15, NFATC1, PHETA1, SUCNR1, COL6A2, STEAP1, CTSK, C1orf21, TNFRSF11A, MMP14, F2R, ATP6V0D2, ZNF462, NRIP3, LMNA, ITGA2, DIXDC1, CAVIN3, SLC9B2
Column: 41586_2022_5496_MOESM5_ESM.xlsx-Myeloid_marker_top50-M2_MMP9

Genes (50): CLNK, FGL2, CD74, TACSTD2, CST3, ACTG1, SNX3, TAP1, NAAA, GSTP1, WDFY4, SHTN1, BASP1, CPNE3, DUSP4, CPVL, HLA-DRB1, SUB1, IDO1, RAB7B, S100B, RGCC, HLA-DPA1, TXN, KCNK6, PPA1, IRF8, CLEC9A, FNBP1, CST7, HLA-DPB1, HLA-DQB1, PTPRE, CCND1, ASB2, DNASE1L3, TMSB4X, LGALS2, HLA-DRA, HLA-DQA1, C1orf54, ICAM3, NAP1L1, EEF1B2, LSP1, CADM1, RAB32, BATF3, XCR1, SLAMF7
Column: 41586_2022_5496_MOESM5_ESM.xlsx-Myeloid_marker_top50-cDC1

Genes (50): CSF2RA, NDRG2, HLA-DPB1, CD74, PAK1, CST7, LGALS2, CD1E, S100B, BASP1, CST3, CKLF, SPINT2, HLA-DRB1, HLA-DQA1, CIITA, FCER1A, HLA-DPA1, HLA-DRB5, FILIP1L, GAPT, HLA-DRA, EEF1B2, IFITM2, ALDH2, AREG, LYZ, CD1A, IFI30, HLA-DMA, HERPUD1, JAML, HLA-DQA2, PKIB, GPAT3, STK17B, IGSF6, PLD4, CLEC10A, TAMALIN, CD1D, HLA-DQB2, LTB, EEF1A1, GPR183, PPA1, MS4A6A, CD1C, PLAC8, HLA-DQB1
Column: 41586_2022_5496_MOESM5_ESM.xlsx-Myeloid_marker_top50-cDC2

Genes (49): CD1E, TVP23A, HLA-DQA1, PTPN1, TXN, PTGIR, SLC41A2, TIFAB, IDO1, LAMP3, CSF2RA, BCL2L14, DAPP1, CCL19, CCL22, MREG, CLIC2, CD83, POGLUT1, CCR7, SLC7A11, CD274, IRF4, NUB1, EBI3, LIMCH1, DUSP5, CFLAR, PPA1, BASP1, CST7, AOC1, GPR157, IL2RG, CCL17, MARCKSL1, SPIB, IL7R, BIRC3, TRAF1, DUSP4, FSCN1, RFTN1, SLCO5A1, HLA-DPB1, LGALS2, EEF1A1, LAD1, RHOF
Column: 41586_2022_5496_MOESM5_ESM.xlsx-Myeloid_marker_top50-mDC

Genes (47): CXCR3, PLP2, UGCG, IRF4, MAP1A, SOX4, BCL11A, SPIB, DERL3, PLAC8, SEC61B, CLIC3, SERPINF1, IRF7, SPCS1, SLC15A4, IRF8, TCF4, TSPAN13, SMPD3, SELL, C12orf75, CYB561A3, OFD1, CCDC186, MAPKAPK2, GPR183, MZB1, SELENOS, PPP1R14B, LILRA4, LAMP5, JCHAIN, PTGDS, SEL1L3, CLEC4C, ITM2C, TCL1A, GZMB, SCT, PLD4, CCDC50, TXN, LTB, IL3RA, APP, TPM2
Column: 41586_2022_5496_MOESM5_ESM.xlsx-Myeloid_marker_top50-pDC

Genes (48): HPGD, MLPH, CNRIP1, ITM2C, BACE2, LMO4, TPSB2, CPA3, PPP1R15A, CSF1, LTC4S, RGS13, KRT1, CTSG, GATA2, RAB27B, SLC45A3, LAPTM4A, LAX1, UBB, SOCS1, MS4A2, TPSAB1, IL33R, AREG, SLC18A2, GRAP2, KIT, RHOH, MAOB, CD69, SMYD3, ITM2A, RAC2, CLU, RHEX, LIF, VWA5A, HDC, HPGDS, ADCYAP1, STX3, TIMP3, ANXA1, LAT, CALB2, CAVIN2, IER2
Column: 41586_2022_5496_MOESM5_ESM.xlsx-Myeloid_marker_top50-Mast_cell

Genes (48): CD3E, RASGRP1, KLRB1, TNFRSF18, CD52, GZMH, IKZF3, GZMK, CD7, GZMA, CLEC2D, CCL4, CST7, CTLA4, CXCL13, ACAP1, CD247, STK17A, NCOR2, CD27, CD96, SYNE2, GZMM, CCL5, IL7R, TIGIT, LTB, IL32, CD3G, CD3D, ITM2A, SPOCK2, NKG7, EVL, CD69, TNFRSF4, CTSW, ETS1, APOBEC3G, CCND2, CD8A, LCK, RORA, CD2, IL2RB, KLRD1, GNLY, DUSP4
Column: 41586_2022_5496_MOESM5_ESM.xlsx-Myeloid_marker_top50-Clearing_M

Genes (50): RRM2, UBE2C, HMMR, DEK, NUCKS1, SMC2, TUBB, RANBP1, ATAD2, CCNB1, ASPM, HMGN2, DUT, MKI67, ANP32B, NASP, TUBA1B, H4C3, NUSAP1, STMN1, TK1, TMPO, PTTG1, PCLAF, TYMS, TUBA1C, HMGB2, CDK1, DTYMK, HMGB1, TUBB4B, SPP1, CKS1B, LDHB, BIRC5, CDKN3, ARL6IP1, H2AZ2, KPNA2, TPX2, PCNA, PARP1, CENPF, RAN, CEP55, HTRA1, H2AZ1, SMC4, TOP2A, CLSPN
Column: 41586_2022_5496_MOESM5_ESM.xlsx-Myeloid_marker_top50-Cycling_M

Genes (49): PLIN2, HSP90AA1, FKBP4, DNAJA1, BNIP3, HILPDA, NDRG1, TNFSF14, ADM, COXFA4L3, LDHA, DNAJB1, CSTB, G0S2, ERO1A, HSPH1, IL1RN, HSPA6, CACYBP, TENT5A, PPP1R15A, SERPINE1, UPP1, VEGFA, HSPD1, SLC2A1, RGCC, UBB, SLC5A3, CRYAB, ZFAND2A, HSP90AB1, DNAJA4, HSPA1A, HK2, CHORDC1, DNAJB4, HSPE1, SERPINH1, TCEAL9, DDIT4, HSPB1, IER5, BAG3, HSPA1B, SLC2A3, BCL2A1, BHLHE40, UBC
Column: 41586_2022_5496_MOESM5_ESM.xlsx-Myeloid_marker_top50-dissociated_1

Genes (50): KRT19, CLDN4, MUC16, KRT7, DSP, RBP1, SLPI, SOX17, SNCG, CP, CRYAB, PERP, CLDN3, TM4SF1, S100A2, S100A16, FOLR1, CTTN, ELF3, KRT17, MAL2, LAPTM4B, S100A13, LCN2, SMIM22, ASS1, MAL, CRIP2, SLC34A2, KRT18, WFDC2, CDKN2A, MSLN, S100A14, CLU, PDZK1IP1, SCGB2A1, IGFBP2, CD24, KRT8, S100A1, C19orf33, EPCAM, BCAM, ARHGAP29, CRABP2, MDK, MMP7, MYL9, MUC1
Column: 41586_2022_5496_MOESM5_ESM.xlsx-Myeloid_marker_top50-doublet_Ovarian_cancer_cell

Paper: PMC9771812 (part 2 of 2)
